Source: Rummagene, which extracts columns of genes from supplementary tables. Genes are given as human symbols even where the study used another organism, and not in the table's order.

Genes (5): LGALS1, NUMBL, MBL2, THPO, BCR
Column: ecc0022-0353-SD2.docx-0-Supplementary_table_II_Numbers_of_permanent_teeth_with_formation_anomalies_in_CC_1

Paper: PMC3655612
